Paper: PMC3681825
Source: Rummagene, which extracts columns of genes from supplementary tables. Genes are given as human symbols even where the study used another organism, and not in the table's order.

Column: pone.0064408.s002.xlsx-Table_S1-Unnamed_3
Caption: We calculated ORs and p-values using both fixed and random effects models (reported in **Table S1**)  (XLSX)  Click here for additional data file
Genes (65): CBLN4, SLC8A3, PLXNA2, CFAP61, NFIA, ACHE, IL17RD, BTG1, FLRT2, SPATA13, PTPN1, CPE, TNS1, INSC, MMS22L, PAX6, TSEN2, CLINT1, EPHA7, MAGI2, SLC8A1, ADPRHL1, MTIF3, BAZ1A, PGBD5, XDH, FBXW11, MYRIP, CDCA7, USH1C, ZNF385B, COG3, SCLT1, CTNNA2, PKIA, ZNF441, DSCAM, ANXA1, CAPN11, SLC13A5, TNFRSF9, STK38L, NFIB, EPHA6, RRM2, MN1, TM7SF3, OGFRL1, DCC, DNAJC10, APBA1, NCAM2, TBPL2, JADE1, SOCS7, MLKL, GRIK1, TLE3, FHIT, BAMBI, HS3ST2, ZNF835, MBD5, RAB11FIP4, JARID2

Column: pone.0064408.s003.xls-Table_S2-gene
Caption: DRB1*15+/OCB−, 652 DRB1*15−/OCB+, and 115 DRB1*15−/OCB−. None of the 52 non-HLA MS susceptibility loci (**Table S2**)  (XLS)  Click here for additional data file
Genes (48): EOMES, PLEK, ZMIZ1, VCAM1, IL7, ZFP36L1, OLIG3, KIF21B, SP140, CD58, CD40, CD6, MERTK, TMEM39A, PTGER4, BACH2, MAPK1, HHEX, MYC, ZNF746, IL7R, BATF, IL2RA, MYB, TYK2, IL12A, RGS1, TNFSF14, MMEL1, CLEC16A, TAGAP, EVI5, SCO2, MPV17L2, IL22RA2, IRF8, CYP27B1, CD86, STAT3, MALT1, THEMIS, MPHOSPH9, TNFRSF1A, DKKL1, CBLB, CYP24A1, GALC, IL12B
